Paper: PMC12378236 (part 13 of 16)
Source: Rummagene, which extracts columns of genes from supplementary tables. Genes are given as human symbols even where the study used another organism, and not in the table's order.

Column: 41467_2025_62523_MOESM11_ESM.xlsx-Fig_8c-f_Sup_Fig_11c-g-Unnamed_33
Genes (1521): A1BG, A2M, AASS, ABLIM1, ACAT2, ACBD3, ACLY, ACOT2, ACOT7, ACOT9, ACOX3, ACSS2, ACTA2, ACTB, ACTG1, ACTG2, ACTN1, ACTN4, ACTR1A, ACTR2, ACTR3, ADAM12, ADAM19, ADAM23, ADAM9, ADAMTS1, ADAMTS10, ADAMTS12, ADAMTS2, ADAMTS7, ADGRA2, ADGRF5, ADISSP, ADM, ADPGK, AEBP1, AFAP1, AFF2, AFF3, AHNAK, AK1, AK4, AKAP12, AKT1, AKT3, ALDH18A1, AMOTL2, AMPD2, AMPH, ANKH, ANKRD1, ANKRD50, ANO1, ANO4, ANO6, ANOS1, ANTXR1, ANTXR2, ANXA1, ANXA5, ANXA6, AOPEP, AP1S2, AP2A1, AP3B1, AP3S1, APOC1, APOE, ARAP3, ARCN1, ARF1, ARF4, ARHGAP1, ARHGAP10, ARHGAP24, ARHGAP28, ARHGAP31, ARHGAP6, ARHGDIA, ARHGDIB, ARHGEF10, ARHGEF17, ARHGEF40, ARID5B, ARL1, ARL2BP, ARMCX2, ARMCX3, ARMCX6, ARMH4, ARPC1B, ARPC2, ARPC4, ARPC5, ARSB, ARSJ, ASAP1, ASAP2, ASCC3, ASL, ASPH, ASPN, ATG101, ATG12, ATL3, ATP11C, ATP13A3, ATP1B3, ATP2A2, ATP2B1, ATP8B1, AVEN, AXL, B3GALT6, B3GLCT, B3GNT9, B4GALT2, B4GALT7, BACE1, BACE2, BACH1, BACH2, BAG3, BCAP29, BCAR1, BCAT1, BCHE, BCKDK, BCL7C, BET1L, BGN, BICC1, BMERB1, BMP1, BMP4, BMPR2, BOD1, BOK, BPNT2, BST1, BTN2A1, BZW2, C11orf24, C11orf96, C12orf57, C12orf75, C14orf119, C19orf12, C1QTNF5, C1QTNF6, C1orf122, C1orf198, C1orf54, C3orf70, C5orf24, C6orf120, C8orf58, C8orf88, CALD1, CALR, CALU, CAMK2D, CAP1, CAP2, CAPZA1, CARM1, CAST, CAV1, CAV2, CAVIN1, CCDC102A, CCDC102B, CCDC107, CCDC6, CCDC80, CCDC88A, CCL2, CCM2, CCN1, CCN2, CCN4, CCND3, CCNYL1, CCPG1, CD151, CD164, CD248, CD276, CD55, CD63, CD81, CD99, CD99L2, CDC42, CDC42BPA, CDC42BPB, CDC42EP1, CDC42EP2, CDC42EP3, CDC42EP5, CDC50A, CDH11, CDH13, CDK14, CDK2AP1, CDK2AP2, CDK6, CDO1, CDR2, CDV3, CEP170, CERCAM, CFH, CFI, CFL1, CFL2, CHPF, CHPF2, CHST14, CHST2, CHST7, CKAP4, CLDN11, CLIC1, CLIC4, CLIP2, CLIP3, CLTC, CMPK1, CMTM3, CNIH4, CNN1, CNN2, CNN3, CNPY4, CNRIP1, CNTNAP1, COL11A1, COL12A1, COL14A1, COL16A1, COL1A1, COL1A2, COL21A1, COL25A1, COL26A1, COL3A1, COL4A1, COL4A2, COL5A1, COL5A2, COL5A3, COL6A1, COL6A2, COL6A3, COL8A1, COLEC12, COLGALT1, COPA, COPB1, COPB2, COPG1, COPZ2, CORO1C, COTL1, CPE, CPQ, CPXM1, CRAT, CREB3L1, CREB3L2, CRELD2, CRIM1, CRISPLD1, CRTAP, CRTC3, CRY1, CSGALNACT1, CSPG4, CSRNP1, CSRP1, CSRP2, CTDSP2, CTDSPL, CTHRC1, CTIF, CTSA, CTSC, CTU2, CYB5B, CYB5R3, CYBRD1, CYP1B1, CYP51A1, CYTH3, DAAM2, DAB2, DACT3, DAD1, DAP, DAPK3, DBI, DBN1, DBNL, DCBLD2, DCHS1, DCLK1, DCLK2, DCN, DCTD, DDAH1, DDOST, DDR2, DEF8, DENND2B, DERL2, DESI2, DEXI, DGKH, DHCR24, DHCR7, DHRS3, DIAPH3, DIPK1C, DIPK2A, DIXDC1, DKK2, DKK3, DLC1, DMD, DNAJB9, DNAJC25, DNAJC3, DNLZ, DOCK11, DOK5, DPH3, DPYSL3, DSE, DSEL, DSTN, DZIP1, DZIP1L, EBF1, EBF2, EBP, ECM1, EDIL3, EDN1, EDNRA, EEA1, EEF1B2, EFEMP1, EFEMP2, EFHD1, EFNA5, EFNB1, EGFL6, EGFL7, EHBP1L1, EHD1, EHD2, EHD3, EHD4, EIF2B3, EIF4A1, EIF4EBP1, EIF4G1, EIF4G2, EIF5A, ELK3, ELN, ELOVL1, ELOVL5, ELOVL6, EMC1, EMC7, EMCN, EMILIN1, EML4, EMP1, EMP3, ENAH, ENC1, ENDOD1, ENG, ENO1, ENTPD1, EPB41L2, EPHB2, EPHB3, EPHB4, EPN1, EPRS1, EPS8, ERCC1, ERF, ERG, ERG28, ERGIC1, ERLEC1, ERRFI1, ESYT1, ETS1, ETV4, EVA1B, EVI5, EXT1, EXT2, F2R, F2RL2, FAAP20, FABP3, FABP5, FADS1, FADS2, FADS3, FAM110B, FAM114A1, FAM171A1, FAM3C, FAM43A, FAM50A, FAP, FAR2, FARP1, FASN, FAT1, FAT3, FBLIM1, FBLN1, FBLN2, FBLN5, FBN1, FBN2, FBXL12, FBXL7, FBXO17, FDFT1, FDPS, FERMT2, FEZ1, FGD1, FGF13, FGFBP3, FGFR1, FHL1, FHL2, FHL3, FIBIN, FILIP1, FILIP1L, FJX1, FKBP10, FKBP11, FKBP14, FKBP5, FKBP7, FKBP9, FLNA, FLNB, FLNC, FLRT2, FLT1, FMNL3, FMO1, FMO2, FN1, FNDC1, FNDC3B, FNDC4, FNIP2, FOSL2, FOXC2, FOXD1, FOXK1, FOXP1, FOXS1, FRAS1, FRMD4A, FRZB, FSCN1, FSTL1, FSTL3, FTSJ1, FUCA2, FZD1, FZD2, FZD4, FZD7, FZD8, GADD45B, GALK1, GALNT1, GALNT5, GANAB, GAPDH, GAS2, GAS2L1, GASK1B, GATA6, GBP1, GCAT, GDF6, GDI2, GEM, GFPT1, GHR, GJA1, GJC1, GLG1, GLI2, GLI3, GLIPR1, GLIPR2, GLMP, GLO1, GLS, GLT8D1, GLT8D2, GLUD1, GMPPA, GMPPB, GNAI1, GNAI2, GNAI3, GNB2, GNB4, GNG10, GNG12, GNG5, GNL1, GNL3, GNPNAT1, GOLGA2, GOLGA3, GOLGA5, GOLIM4, GOLM2, GOLT1B, GORASP2, GOSR2, GPC6, GPM6B, GPR176, GPR180, GPSM1, GPX7, GPX8, GREM1, GRIA3, GSN, GSTM3, GSTP1, GUCY1A1, GUCY1A2, GUCY1B1, GUK1, GYG1, GYPC, H1-0, H2AJ, HAAO, HABP4, HACD1, HBEGF, HDAC7, HDGFL3, HDLBP, HECTD2, HEG1, HEPH, HERPUD1, HES4, HEXB, HEYL, HGF, HIC1, HIVEP1, HM13, HMCN1, HMGA2, HMGCR, HMGCS1, HNRNPAB, HOOK3, HOXA3, HOXB2, HOXB3, HOXB4, HOXB5, HSP90B1, HSPA13, HSPA5, HSPB1, HSPB7, HSPG2, HTRA1, IARS1, ID3, IDH1, IDH2, IDI1, IDS, IER3, IER3IP1, IER5L, IFI16, IFITM1, IFITM2, IFITM3, IGF1, IGF2, IGF2BP1, IGF2BP2, IGF2BP3, IGFBP2, IGFBP3, IGFBP4, IGFBP5, IGFBP6, IGFBP7, IKBIP, IL11RA, IL13RA1, IL17B, IL17RD, IL1RAPL1, IL33, IL6ST, ILK, IMPDH1, INAFM1, INF2, INHBA, INKA1, INPP4B, INSIG1, INTS6L, IQCJ-SCHIP1, IQGAP1, IRAG1, IRX1, ISLR, ISOC2, ITGA1, ITGA11, ITGA4, ITGA5, ITGA8, ITGA9, ITGAV, ITGB1, ITGB1BP1, ITGB3, ITGB5, ITGBL1, ITIH3, ITM2C, ITPR1, ITPRIPL2, ITSN1, JAG1, JAM3, JDP2, JOSD2, JPT1, JUND, KANK1, KANK2, KAZALD1, KAZN, KCNA5, KCNG1, KCNH2, KCNJ8, KCNK6, KCNMB1, KCNS3, KCTD10, KCTD15, KCTD20, KDELR1, KDELR2, KDELR3, KIAA1755, KIF5B, KIRREL1, KLF2, KLF6, KLF7, KLHDC8B, KPNB1, KRAS, KRT10, KRT18, L3HYPDH, LAMA4, LAMB1, LAMB2, LAMC1, LAMP5, LAPTM4A, LAPTM4B, LARP6, LASP1, LASP1NB, LATS2, LBH, LDHA, LDLR, LDLRAD3, LFNG, LGALS1, LGI1, LGMN, LHFPL6, LIMA1, LIMD2, LIMS1, LIMS2, LIPA, LIX1L, LMAN1, LMCD1, LMNA, LMOD1, LOX, LOXL1, LOXL2, LPAR1, LPGAT1, LPIN2, LPP, LRCH2, LRP1, LRP10, LRRC17, LRRC32, LRRC59, LRRFIP2, LRRN1, LSS, LTBP1, LTBP2, LTBP4, LUM, LURAP1L, LUZP1, LYPD1, MACF1, MAGED1, MAGED2, MAGEH1, MAN1B1, MAN2A1, MANF, MAP1A, MAP1B, MAP1LC3A, MAP3K3, MAP3K7CL, MAP4, MAP4K4, MAP4K5, MAP7D1, MAP7D3, MAPKAPK2, MARCKS, MARVELD1, MATN2, MBNL1, MBNL2, MCAM, MCFD2, MCL1, MCU, MDFI, MED14, MED8, MEDAG, MEF2C, MEIS1, MEIS2, MEIS3, MEOX1, MEST, MEX3B, MFAP2, MFAP4, MFGE8, MGAT1, MGAT2, MGP, MICA, MICAL2, MID1, MLEC, MLF2, MMAB, MMP11, MMP14, MMP16, MMP2, MMP23B, MN1, MOCS1, MOGS, MORC4, MORF4L1, MORF4L2, MOXD1, MPDZ, MPG, MPZL1, MRAS, MRC2, MRPS6, MRTFA, MRTFB, MSMO1, MSN, MSRB3, MSTO1, MT2A, MTCH1, MTDH, MTHFD1L, MTHFD2, MVD, MVK, MXRA5, MXRA7, MXRA8, MYADM, MYDGF, MYH10, MYH11, MYH9, MYL12A, MYL12B, MYL6, MYL9, MYLK, MYO9B, MYOF, NAGLU, NANS, NAP1L3, NAV3, NBL1, NBPF10, NBPF14, NCALD, NCS1, NDN, NDUFAF2, NECTIN2, NEDD9, NEK6, NEK7, NES, NEXN, NFIB, NFIC, NFIX, NIBAN1, NIBAN2, NID1, NID2, NLGN2, NME1, NME2, NME4, NMT2, NNMT, NOTCH2, NOTCH3, NOX4, NPHP3, NPR3, NPTN, NR2F1, NR2F2, NRBP1, NREP, NRP1, NRP2, NSDHL, NT5DC2, NTAN1, NTM, NTMT1, NTN4, NTRK2, NUAK1, NUCB1, NUCB2, NUDT4, NUMBL, NUPR1, NUTF2, OAF, OAT, OGFOD1, OGN, OLFM2, OLFML1, OLFML2A, OLFML2B, OLFML3, ORAI2, OS9, OSBPL10, OSR1, OST4, OSTC, OXTR, P3H1, P3H2, P3H3, P3H4, P4HA1, P4HA2, P4HB, PABPC4, PAG1, PALLD, PALM2AKAP2, PAMR1, PANX1, PAPSS2, PARVA, PCDH18, PCDH7, PCDH9, PCGF2, PCOLCE, PCSK7, PCSK9, PCYOX1, PCYT2, PDE3A, PDE4D, PDE4DIP, PDE5A, PDGFC, PDGFRA, PDGFRB, PDGFRL, PDIA3, PDIA4, PDIA5, PDIA6, PDLIM2, PDLIM3, PDLIM4, PDLIM5, PDLIM7, PDZRN4, PEA15, PEAK1, PEAR1, PELO, PFDN1, PFKP, PFN1, PFN2, PGAM1, PGM1, PGM3, PGRMC1, PHACTR2, PHC2, PHF19, PHGDH, PHLDA2, PHLDB1, PHLDB2, PIANP, PICALM, PIEZO2, PIGT, PIM1, PIP4P2, PITPNB, PKD2, PKDCC, PKIB, PLAC9, PLAGL1, PLAT, PLCL1, PLEKHA2, PLEKHA8, PLEKHG2, PLEKHO1, PLIN3, PLK2, PLK3, PLN, PLOD1, PLOD2, PLOD3, PLPP1, PLPP5, PLPPR2, PLPPR4, PLS3, PLSCR1, PLSCR3, PLSCR4, PLXDC1, PLXND1, PMEPA1, PMM1, PMM2, PMP22, PNPLA3, POFUT2, POFUT4, POGLUT2, POGLUT3, POLD4, POLR1G, POLR3D, POMP, POSTN, PPFIBP1, PPIB, PPIC, PPM1K, PPP1R12A, PPP1R14A, PPP1R14B, PPP1R15A, PPP1R18, PPP1R3C, PPRC1, PRAF2, PRAG1, PRDX4, PRDX6, PRELID1, PRICKLE1, PRICKLE2, PRKAG2, PRKAR2A, PRKCSH, PRRC1, PRRG1, PRRX1, PRRX2, PRSS23, PRSS35, PTCH2, PTGES, PTGIS, PTMS, PTP4A2, PTPN14, PTPN21, PTPRG, PTX3, PUM3, PVR, PWP1, PXDC1, PXDN, PYCR1, PYGB, PYGL, QSOX1, RAB1A, RAB23, RAB2A, RAB30, RAB31, RAB32, RAB33A, RAB34, RAB8B, RABAC1, RABEPK, RAC1, RAC3, RAI14, RAMP1, RAMP2, RANGRF, RAP1B, RAP1GDS1, RAP2C, RAPH1, RARB, RARG, RARRES2, RARS1, RASL10B, RASL11B, RASL12, RASSF1, RBM3, RBMS1, RBMS2, RBP1, RCAN1, RCN1, RCN3, RDH10, RDH11, RDH5, RECK, RECQL, REEP3, RER1, REXO2, RFTN1, RGS3, RGS4, RGS5, RHBDF1, RHEB, RHOA, RHOB, RHOBTB1, RHOC, RHOJ, RIC1, RIC8A, RNASE4, RNASEH1, RND3, RNF150, RNF24, RNH1, ROCK1, ROCK2, ROR1, RPL22L1, RPL39L, RPN1, RPN2, RPS27L, RPS6KA4, RRAS, RRBP1, RSPO3, RSU1, RTL8B, RTL8C, RTN4, RUSC2, S100A11, S100A6, S1PR2, S1PR5, SACS, SAE1, SAMD11, SAMD4A, SAR1A, SAR1B, SBDS, SBSPON, SC5D, SCARA3, SCARB1, SCARF2, SCD, SCRN1, SCUBE3, SCYL1, SDC2, SDC3, SDCBP, SDF2L1, SDF4, SEC13, SEC22B, SEC23A, SEC24A, SEC24D, SEC31A, SEC61A1, SEC61B, SEC61G, SEL1L, SELENBP1, SELENOM, SELENON, SELENOS, SELENOW, SEMA5A, SEMA5B, SEPTIN11, SEPTIN2, SEPTIN4, SEPTIN5, SEPTIN7, SEPTIN9, SERF2, SERP1, SERPINE1, SERPINE2, SERPING1, SERPINH1, SERTAD1, SERTAD3, SERTAD4, SFRP1, SFRP2, SFRP4, SFXN3, SGCB, SGCD, SGCE, SGMS2, SH2D3C, SH3BGRL, SH3BP4, SH3GLB1, SHC1, SHISA4, SHLD2, SHMT2, SKIL, SLC12A4, SLC16A2, SLC17A5, SLC1A4, SLC1A5, SLC20A1, SLC22A17, SLC25A1, SLC25A24, SLC25A3, SLC25A32, SLC29A1, SLC2A3, SLC2A6, SLC30A7, SLC31A1, SLC35A2, SLC39A1, SLC39A13, SLC39A14, SLC39A7, SLC3A2, SLC52A2, SLC5A3, SLC7A6, SLC8A1, SLFN5, SLIT2, SLIT3, SLMAP, SMAD7, SMAP2, SMARCA1, SMARCD3, SMC6, SMIM3, SMOC2, SMPD1, SMTN, SMURF1, SNAI2, SNAP23, SNTB2, SNX18, SNX7, SOAT1, SOCS5, SORBS1, SORBS3, SPARC, SPARCL1, SPECC1, SPIRE1, SPON1, SPRY1, SPSB1, SPTAN1, SPTBN1, SQLE, SRI, SRM, SRP72, SRPRA, SRPRB, SRPX, SRPX2, SS18, SSR1, SSR2, SSR3, ST6GAL2, ST6GALNAC4, ST6GALNAC6, STAC, STARD13, STARD4, STC2, STING1, STK17A, STK38L, STOM, STRA6, STT3A, STX12, STX2, STX7, SUCNR1, SUGCT, SULF1, SULF2, SULT1B1, SULT1E1, SURF4, SUSD1, SV2A, SVEP1, SVIL, SWI5, SYDE1, SYNE1, SYNGR1, SYNJ2, SYNPO, SYTL2, TAC3, TACC1, TAGLN, TAGLN2, TANC1, TARS1, TAX1BP3, TBC1D1, TBC1D12, TBC1D8B, TBCB, TBL2, TCEAL3, TEAD2, TENM3, TENT5A, TERF1, TES, TFG, TFPI, TGFB1, TGFB1I1, TGFB2, TGFB3, TGFBI, TGFBR1, TGM2, THBS1, THBS2, THRA, THY1, TIMM17A, TIMP1, TIMP2, TIMP3, TINAGL1, TKT, TLN1, TLNRD1, TM4SF1, TM9SF3, TMED1, TMED2, TMED3, TMED5, TMED7, TMED9, TMEFF2, TMEM109, TMEM119, TMEM158, TMEM165, TMEM167A, TMEM204, TMEM214, TMEM243, TMEM248, TMEM26, TMEM263, TMEM39A, TMEM43, TMEM45A, TMEM47, TMEM87B, TMEM97, TMEM98, TMF1, TMSB10, TMSB15A, TMSB4X, TMX3, TNC, TNFAIP1, TNFRSF12A, TNFRSF1A, TNFSF12, TNMD, TNS2, TOMM5, TOR1A, TP53I13, TPD52L2, TPM1, TPM2, TPM4, TPST1, TRAF5, TRAM1, TRH, TRIB2, TRIL, TRIM22, TRIM44, TRIM47, TRIM5, TRIM8, TRIO, TRO, TRPC4, TRPC4AP, TRPC6, TSC22D2, TSC22D3, TSHZ2, TSKU, TSLIG3A, TSPAN18, TSPAN4, TSPAN9, TSPO, TSPYL2, TTC3, TTYH3, TUBA1A, TUBA1B, TUBA1C, TUBB, TUBB2A, TUBB6, TWIST1, TWIST2, TWSG1, TXNDC15, TXNDC5, UACA, UAP1, UBA7, UBE2J1, UBTD1, UCHL1, UFM1, UGCG, UGDH, UGGT2, UGP2, UNC5B, UPP1, UROD, USO1, USP48, UXS1, VASH1, VASN, VASP, VAT1, VAT1L, VCAM1, VCAN, VCL, VEGFA, VGLL3, VIM, VKORC1, VLDLR, VMP1, VPS16, VSTM2L, VSTM4, WDR1, WDR41, WDR86, WFDC1, WFS1, WIPI1, WLS, WNT11, WTIP, WWC2, WWTR1, XBP1, XXYLT1, YARS1, YBX1, YIF1A, YIF1B, YIPF5, YKT6, YWHAG, YWHAH, ZBED6, ZCCHC24, ZDHHC9, ZEB1, ZEB2, ZFP36L2, ZFPM2, ZNF469, ZNF503, ZNF771, ZYX

Column: 41467_2025_62523_MOESM11_ESM.xlsx-Fig_8c-f_Sup_Fig_11c-g-Unnamed_36
Genes (1230): A1BG, ABHD3, ABI3, ABRACL, ACAA2, ACAP1, ACAT2, ACOT7, ACTB, ACTL6A, ACTR2, ACTR3, ACYP1, ADA, ADA2, ADAM10, ADGRE5, ADSS2, AEBP1, AEN, AFF1, AGAP2, AGPS, AIF1, AIP, AKNA, ALOX5AP, ALYREF, ANAPC15, ANAPC16, ANKRD44, ANLN, ANP32A, ANP32B, ANP32E, ANXA11, ANXA2R, AP1M1, APBB1IP, APIP, APOBEC3C, APOBEC3G, APOBEC3H, APOL3, APOL6, ARAP2, ARHGAP11A, ARHGAP15, ARHGAP19, ARHGAP25, ARHGAP30, ARHGAP33, ARHGAP4, ARHGAP45, ARHGAP9, ARHGDIA, ARHGDIB, ARHGEF1, ARHGEF3, ARHGEF39, ARHGEF6, ARID5A, ARIH2, ARL11, ARL4C, ARL6IP1, ARMH1, ARPC1B, ARPC2, ARPC3, ARPC5, ARPP21, ARRB2, ASCC3, ASF1B, ASPM, ASRGL1, ATAD2, ATAD5, ATF1, ATF7IP2, ATG3, ATP2A3, ATP5F1B, ATP5MC3, ATP5MG, ATP5PB, AURKA, AURKB, B2M, BAHCC1, BANF1, BARD1, BAX, BAZ1A, BAZ1B, BCAT1, BCL11B, BCL2, BCL2L12, BCL7A, BDH1, BID, BIN2, BIRC5, BLM, BLOC1S1, BMPR1B, BORA, BRCA1, BRCA2, BST2, BTN3A2, BUB1, BUB1B, BUB3, C12orf75, C17orf67, C1orf162, C21orf58, C5orf34, C8orf88, C9orf40, CACYBP, CALM2, CAMK4, CAPG, CAPZA1, CAPZB, CARD16, CARD8, CARHSP1, CARMIL2, CASP1, CASP4, CASP8, CBFA2T3, CBR3, CBX3, CBX5, CCAR1, CCDC138, CCDC141, CCDC15, CCDC167, CCDC18, CCDC57, CCDC69, CCDC88A, CCNA2, CCNB1, CCNB2, CCND3, CCNDBP1, CCNF, CCNG1, CCR9, CCT5, CD1A, CD1B, CD1C, CD1E, CD2, CD247, CD300A, CD37, CD38, CD3D, CD3E, CD3G, CD4, CD44, CD47, CD48, CD52, CD53, CD69, CD7, CD79A, CD82, CD8B, CD96, CD99, CDC20, CDC25B, CDC25C, CDC27, CDC45, CDCA2, CDCA3, CDCA5, CDCA7, CDCA7L, CDCA8, CDK1, CDK2, CDK2AP2, CDK6, CDKN2A, CDKN2C, CDKN2D, CDKN3, CDT1, CDV3, CENPA, CENPC, CENPE, CENPF, CENPH, CENPK, CENPL, CENPM, CENPN, CENPP, CENPU, CENPV, CENPW, CEP152, CEP192, CEP20, CEP55, CEP57, CEP70, CEP85L, CFL1, CGGBP1, CHCHD2, CHCHD7, CHD1, CHEK1, CHI3L2, CHRNA3, CHST2, CIAO2A, CIB1, CIP2A, CISH, CIT, CKAP2, CKAP2L, CKAP5, CKLF, CKS1B, CKS2, CLEC2B, CLPP, CLSPN, CMC2, CMPK2, CMTM7, CNPY3, CNTRL, COMT, COMTD1, CORO1A, COX17, COX8A, CPSF6, CPT1A, CRIP1, CRLF3, CRYBG1, CSK, CTCF, CUTC, CXCR4, CYB5B, CYB5R4, CYCS, CYFIP2, DAZAP1, DBF4, DBF4B, DBI, DCAF7, DCK, DCP2, DCPS, DCXR, DDB2, DDX11, DDX39A, DDX50, DEF6, DEFA6, DEK, DENND10, DENND1C, DENND2D, DEPDC1, DEPDC1B, DESI2, DGKA, DGKE, DHFR, DHRS4L2, DIAPH1, DIAPH3, DKC1, DLGAP5, DNA2, DNAJC7, DNAJC9, DNMT1, DNMT3B, DNTT, DOCK2, DOCK8, DPP4, DPP7, DPYD, DSCC1, DSN1, DTX1, DTYMK, DUS3L, DUT, E2F2, E2F7, ECT2, EDEM1, EED, EEF1B2, EEF1D, EGLN3, EIF1AY, EIF3A, EIF5, EIF5A, ELF1, ELMO1, ELOVL5, ELP5, ELP6, EMB, EMC9, EME1, ENO1, EPHB6, EPSTI1, ERAP1, ERAP2, ERCC6L, ERI2, ESCO2, ESD, ESPL1, ETS1, ETS2, EVI2A, EVI2B, EVL, EWSR1, EXO1, EXOSC8, EZH2, FABP5, FADS1, FAIM, FAM110A, FAM111A, FAM117A, FAM216A, FAM241A, FAM76B, FANCA, FANCG, FANCI, FBXL5, FBXO4, FBXO43, FBXO5, FCHO1, FDFT1, FDPS, FDXR, FEN1, FERMT3, FGD3, FGR, FHIT, FIRRM, FKBP1A, FKBP5, FLI1, FLT3LG, FMNL1, FNBP1, FOXM1, FOXN2, FUBP1, FXYD2, FXYD5, FYB1, G2E3, GAB2, GAL3ST4, GALNT2, GALNT7, GAPDH, GAS7, GATA3, GEN1, GFI1, GIMAP2, GIMAP5, GIMAP6, GIMAP7, GINS1, GLRX, GLRX5, GMCL1, GMEB1, GMFG, GMNN, GNA15, GNAI2, GNB1L, GNG2, GNPTAB, GPI, GPR160, GPR174, GPSM2, GPSM3, GRAP2, GRB2, GRK2, GRK5, GRK6, GRSF1, GSDMD, GSTM1, GSTO1, GTF3A, GTF3C5, GTSE1, GTSF1, GYPC, H1-10, H1-2, H1-3, H1-4, H1-5, H2AC11, H2AC12, H2AC13, H2AC14, H2AC15, H2AC16, H2AC17, H2AC20, H2AC21, H2AC4, H2AC8, H2AX, H2AZ1, H2AZ2, H2BC11, H2BC13, H2BC14, H2BC15, H2BC17, H2BC18, H2BC3, H2BC9, H3C1, H3C10, H3C11, H3C12, H3C2, H3C3, H3C4, H3C7, H3C8, H4C3, H4C4, H4C5, H4C6, H4C8, H4C9, HACD4, HADH, HAUS1, HAUS2, HBS1L, HCLS1, HCST, HDAC1, HDGF, HELLS, HERC5, HHIP, HINT2, HIRIP3, HIVEP3, HJURP, HLA-A, HLA-B, HLA-C, HMGA1, HMGB1, HMGB2, HMGB3, HMGN1, HMGN2, HMGN5, HMMR, HNRNPA0, HNRNPA1, HNRNPA2B1, HNRNPA3, HNRNPAB, HNRNPC, HNRNPD, HNRNPF, HNRNPH3, HNRNPK, HNRNPL, HNRNPLL, HNRNPR, HNRNPU, HNRNPUL1, HNRNPUL2, HP1BP3, HPF1, HPRT1, HRH2, HSP90AA1, HSPA1A, HSPB1, HSPH1, HYLS1, IAH1, ICAM2, ICAM3, ICOS, ID3, IDH2, IDH3A, IER5, IFI16, IFI35, IFI6, IFITM1, IFNAR2, IGLL1, IKBKE, IKBKG, IKZF1, IKZF2, IKZF3, IL10RB, IL16, IL17RA, IL2RG, IL32, IL7R, ILF2, IMMT, INCENP, INPP4B, INPP5D, INSIG1, INTS13, IQGAP1, IRAG2, IRAK1, IRAK4, IRF1, IRF9, ISG15, ITGA4, ITGAE, ITGAL, ITGB1BP1, ITGB2, ITK, ITM2A, ITPR2, JADE1, JADE2, JCHAIN, JPT1, KCNAB2, KCTD9, KHDRBS1, KIAA0586, KIF11, KIF14, KIF15, KIF18A, KIF18B, KIF20A, KIF20B, KIF22, KIF23, KIF2A, KIF2C, KIF4A, KIFC1, KLF13, KLF6, KLHDC4, KMT5A, KNL1, KNSTRN, KNTC1, KPNA2, KPNB1, KPTN, KRI1, LAIR1, LAPTM5, LAT, LAT2, LBR, LCK, LCP1, LCP2, LDHA, LDHB, LDLRAD4, LEF1, LETM1, LGALS9, LIG1, LIME1, LIMS2, LIN54, LIX1L, LMNB1, LNPEP, LPXN, LRCH4, LRR1, LRRC26, LRRC28, LRRCC1, LRRFIP1, LSM2, LSM3, LSM4, LSM5, LSM6, LSP1, LST1, LTB, LUC7L2, LYAR, LYRM7, LYSMD2, LZTFL1, MACROH2A1, MAD2L1, MAD2L2, MAGOH, MAGOHB, MAL, MAP1A, MAP4K1, MAP4K4, MAPKAPK3, MAPRE2, MBNL1, MCM7, MCUB, MDFIC, MEA1, MED30, MELK, MFHAS1, MGAT4A, MIF4GD, MIS18BP1, MKI67, MLLT3, MME, MND1, MPC2, MPHOSPH9, MPP1, MR1, MRPL16, MRPL51, MRPL57, MRPS18C, MRPS6, MSH5, MSI2, MSN, MT2A, MTA3, MTF2, MTFP1, MTFR2, MTRFR, MX1, MXD3, MYB, MYBL2, MYC, MYL12A, MYO1G, MYO7B, MZB1, MZT1, MZT2A, MZT2B, N4BP2, NAPA, NASP, NCAPD2, NCAPD3, NCAPG, NCAPG2, NCAPH, NCF4, NCKAP1L, NDC80, NDE1, NDFIP2, NDUFA12, NDUFAF8, NEGR1, NEIL3, NEK2, NFATC2IP, NGLY1, NHERF1, NIN, NKD2, NMI, NONO, NOP53, NOTCH1, NPAT, NRROS, NSD2, NSG1, NUCB2, NUCKS1, NUDC, NUDCD2, NUDT1, NUDT21, NUDT4, NUDT6, NUF2, NUP210, NUP37, NUP50, NUSAP1, NUTF2, OAS2, OAZ1, ODF2, OIP5, OSBPL5, OSGEP, OXNAD1, P2RX5, PA2G4, PABIR2, PABPN1, PAFAH2, PAIP2, PAK2, PALM2AKAP2, PARP10, PARP14, PARP9, PARPBP, PARVG, PBK, PBRM1, PCBP1, PCBP2, PCBP3, PCGF5, PCLAF, PCNA, PDE12, PDE7A, PDSS1, PECAM1, PELI2, PFKP, PFN1, PGK1, PGM2L1, PGPEP1, PHF11, PHF19, PHF20, PHF20L1, PHF5A, PHF7, PIF1, PIK3CD, PIK3CG, PIK3R5, PIK3R6, PIM1, PIMREG, PIN1, PIP4P2, PITPNC1, PKMYT1, PKN1, PLAAT4, PLAC8, PLCL1, PLEKHO1, PLK1, PLK4, PNP, POC1A, POLA2, POLD1, POLE3, POLH, POLQ, POLR1H, POLR2D, POLR3GL, PPIA, PPIH, PPM1G, PPM1K, PPP1CA, PPP1R18, PPP1R35, PPP2CA, PPP2R3B, PPP2R5D, PPP6R1, PRC1, PRDX3, PRF1, PRIM1, PRIM2, PRKACB, PRKCA, PRKCB, PRKCH, PRKCQ, PRKDC, PRMT7, PROSER3, PRPF19, PRPF38A, PRPS2, PRR11, PRR13, PSAP, PSMA4, PSMA5, PSMA6, PSMB10, PSMB2, PSMB3, PSMB8, PSMB9, PSMC5, PSMD9, PSME1, PSME2, PSMG3, PSRC1, PTBP3, PTCRA, PTEN, PTGER4, PTGES3, PTK2B, PTMA, PTP4A2, PTPN2, PTPN22, PTPN6, PTPN7, PTPRC, PTPRCAP, PTTG1, PYCARD, PYCR2, R3HDM1, RAB11FIP1, RAB33A, RAB37, RAB5IF, RAC2, RACGAP1, RAD21, RAD51, RAD51AP1, RAD51C, RAD54L, RAG1, RAG2, RALY, RAN, RANBP1, RANGAP1, RANGRF, RAP1GDS1, RASAL3, RASGRP1, RASGRP2, RASSF5, RBCK1, RBL1, RBM33, RBM8A, RCAN1, RCC1, RCCD1, RCSD1, RDH10, REC8, REEP4, RESF1, REXO5, RFC3, RFC5, RFTN1, RGCC, RGL4, RGS10, RGS19, RHNO1, RHOF, RHOG, RHOH, RILPL2, RINL, RIPOR2, RMI2, RNASEH2A, RNASEH2B, RNASEH2C, ROCK1, RPA3, RPIA, RPL39L, RPLP0, RPLP2, RPP30, RPS19, RPS19BP1, RPS21, RPS23, RPS27L, RPS4Y1, RPSA, RRAS2, RRM1, RRM2, RRP7A, RTRAF, RUFY3, RUMY2, RUNX2, RUNX3, RUVBL2, S1PR4, SAAL1, SAC3D1, SACK1D, SAE1, SAMD9, SAMD9L, SAP30, SASH3, SASS6, SCAI, SCN3A, SDHA, SEC14L2, SEC31B, SELL, SELPLG, SEMA4D, SEMA7A, SEPHS1, SEPTIN1, SEPTIN6, SEPTIN9, SERP1, SERPINB1, SET, SF3A2, SF3B2, SFPQ, SFXN2, SGO1, SGO2, SH2D1A, SH2D3C, SH3TC1, SHCBP1, SHKBP1, SIPA1, SIT1, SIVA1, SKA1, SKA2, SKA3, SKAP1, SLA, SLA2, SLC16A1, SLC1A4, SLC25A40, SLC25A5, SLC29A1, SLC38A5, SLC39A10, SLC39A4, SLC43A2, SLC7A6, SLFN11, SLFN5, SMAP2, SMC1A, SMC2, SMC3, SMC4, SMPD3, SNRNP40, SNRPA, SNRPB, SNRPD1, SNRPF, SNRPG, SNX10, SNX20, SOCS1, SOCS2, SP100, SP110, SP140L, SPAG5, SPC24, SPC25, SPDL1, SPN, SPNS3, SQLE, SRGN, SRRT, SRSF10, SRSF2, SRSF3, SRSF7, SS18L2, SSBP2, SSH2, SSNA1, ST8SIA4, STAG3, STAT4, STIL, STK17A, STK17B, STK4, STMN1, STMN3, STN1, SUN2, SUSD3, SUV39H1, SUZ12, SYNCRIP, TACC1, TACC3, TAF15, TAF8, TAGAP, TAGLN2, TALDO1, TAOK3, TAP1, TAP2, TASP1, TBC1D10A, TBC1D10C, TBC1D31, TBCD, TCF12, TCF19, TCF7, TCIRG1, TCOF1, TCP1, TDP1, TDRKH, TEDC1, TERF1, TESPA1, TEX30, TFDP2, TFEC, TGFB1, TGS1, THEMIS, THOC3, THRAP3, TICRR, TIPRL, TK1, TKT, TMC8, TMEM123, TMEM131L, TMEM200A, TMEM71, TMIGD2, TMOD3, TMPO, TMSB4X, TMX1, TNFAIP8, TNFSF10, TNRC6C, TOE1, TOP1, TOP1MT, TOP2A, TOPBP1, TOX, TPM3, TPRKB, TPX2, TRA2B, TRABD, TRAF3IP3, TRAIP, TRANK1, TRAPPC1, TRAT1, TRIAP1, TRIM14, TRIM22, TRIM4, TRIM5, TRIM59, TRIP13, TROAP, TSHR, TTC24, TTC7A, TTC9C, TTF1, TTF2, TTK, TTN, TUBA1B, TUBA1C, TUBA4A, TUBB, TUBB4B, TXN, TXNL4A, TXNRD1, TYMS, UBA2, UBALD2, UBASH3A, UBB, UBE2A, UBE2C, UBE2D2, UBE2E1, UBE2E2, UBE2L6, UBE2S, UBE2T, UCHL5, UCK2, UCP2, UGP2, UGT3A2, UHRF1, UNC13D, UQCRFS1, UQCRHL, USP1, USP15, USP39, USP4, USP44, UTP3, UXT, VAMP5, VAV1, VDAC3, VIPR2, VPS26B, VRK1, VRK3, VSIR, WAS, WDR62, WIPF1, XAF1, XPNPEP2, XRCC2, XRCC4, XRCC5, XRCC6, YARS1, YBX1, YEATS4, YWHAB, ZAP70, ZBED11, ZC3HAV1, ZEB1, ZFP36L2, ZMAT3, ZNF207, ZNF22, ZNF280D, ZNF439, ZNF706, ZNF714, ZNF726, ZWINT

Column: 41467_2025_62523_MOESM11_ESM.xlsx-Fig_8c-f_Sup_Fig_11c-g-Unnamed_39
Genes (903): A1BG, ABHD17A, ABI3, ABRACL, ACAA2, ACAP1, ACP5, ACP6, ACSL5, ACTB, ACTN4, ACTR2, ACTR3, ADAM10, ADAM19, ADAM8, ADGRE5, ADORA2A, AGA, AGAP2, AGFG2, AGTRAP, AHR, AIP, AKNA, ALOX5AP, ANAPC16, ANKRD12, ANKRD39, ANKRD44, ANXA11, ANXA6, APBB1IP, APOBEC3C, APOBEC3D, APOBEC3G, APOBEC3H, APOL6, APRT, AQP3, ARAP2, ARF6, ARG2, ARHGAP15, ARHGAP18, ARHGAP25, ARHGAP27, ARHGAP30, ARHGAP4, ARHGAP45, ARHGAP9, ARHGDIA, ARHGDIB, ARHGEF1, ARHGEF6, ARID5A, ARID5B, ARL4C, ARL6IP5, ARPC1B, ARPC2, ARPC3, ARPC4, ARPC5, ARPC5L, ARRB2, ARSA, ASB2, ATP2A3, ATP2B4, ATP5F1E, ATP6V0E1, B2M, B3GALT4, B3GNT2, BACC1, BATF, BAX, BAZ1A, BCL11B, BCL2, BCL2L1, BCL3, BHLHE40, BID, BIN2, BIRC3, BST2, BTG1, BTN3A1, BTN3A2, BUB3, C12orf57, C21orf91, C3AR1, C9orf78, CAB39, CALHM2, CALM1, CALM3, CAMK1, CAP1, CAPG, CAPZA1, CAPZB, CARD11, CARD16, CASP1, CASP4, CASP8, CAST, CCDC107, CCDC141, CCDC69, CCDC85B, CCDC88B, CCL5, CCND2, CCND3, CCNDBP1, CCR1, CCR5, CCR6, CD2, CD247, CD27, CD28, CD37, CD3D, CD3E, CD3G, CD4, CD44, CD48, CD5, CD52, CD53, CD58, CD59, CD6, CD69, CD7, CD74, CD79B, CD82, CD96, CD99, CDC37, CDC42, CDC42SE1, CDC42SE2, CDIP1, CDK6, CDKN1A, CDKN2A, CDKN2B, CDKN2C, CDV3, CEACAM1, CFL1, CFLAR, CGAS, CHCHD2, CHMP4A, CHST11, CHURC1, CIAO2A, CIB1, CISD3, CISH, CITED4, CKLF, CLEC2B, CLEC7A, CLIC1, CMTM3, CMTM6, CNN2, COMMD6, COMMD7, COMT, CORO1A, CORO1B, CORO7, COTL1, COX17, COX7A2L, COX8A, CREM, CRIP1, CRLF3, CSF1, CSK, CSRNP1, CST7, CTLA4, CTSA, CTSB, CTSC, CTSD, CTSS, CTSZ, CXCR3, CXCR4, CXCR6, CYB561D2, CYBA, CYBC1, CYFIP2, CYLD, CYRIB, CYTH4, CYTIP, DAZAP2, DBI, DBNL, DDIT4, DDX24, DDX5, DDX60, DDX60L, DEF6, DENND1B, DENND1C, DENND2D, DERL1, DGAT1, DGKA, DHRS7, DIAPH1, DNPH1, DOCK10, DOCK2, DOCK8, DOK2, DPP4, DPP7, DPYD, DR1, DUSP2, DUSP4, DUSP5, EFHD2, EIF1, EIF2S2, EIF4E3, EIF5A2, ELOVL1, EMB, EML2, EML4, EMP3, ENO1, ENTPD1, EPAS1, EPSTI1, ERAP2, ERO1A, ESYT1, ETHE1, ETS1, ETV7, EVI2A, EVI2B, EVL, F5, FAH, FAM107B, FAM110A, FAM174C, FAM50B, FAS, FBLN7, FCMR, FERMT3, FGD3, FHOD1, FKBP1A, FLI1, FLT3LG, FMNL1, FMNL3, FNBP1, FOSL2, FOXP3, FUCA2, FURIN, FXYD5, FYB1, FYCO1, FYN, G3BP2, GADD45A, GADD45B, GADD45G, GALM, GAPDH, GATA3, GBP2, GBP4, GBP5, GCNT1, GFI1, GIMAP4, GIMAP5, GIMAP7, GLRX, GMFG, GMIP, GNA15, GNAI2, GNG2, GNLY, GNPTAB, GOLGA8B, GPAT3, GPI, GPR108, GPR183, GPRIN3, GPSM3, GRAP2, GRK2, GRK6, GRN, GSR, GSTK1, GSTO1, GUK1, GYG1, GYPC, GZMA, GZMB, GZMH, GZMM, H1-3, HACD4, HAVCR2, HCLS1, HCST, HERC5, HINT1, HLA-A, HLA-B, HLA-C, HLA-E, HLA-F, HNRNPF, HPCAL1, HSPA1A, HTATIP2, IAH1, ICAM2, ICAM3, ICOS, ID2, IDNK, IDS, IER3, IER5, IFI16, IFI27L2, IFI35, IFI6, IFITM1, IFITM2, IFNAR2, IGF2R, IGFLR1, IKZF1, IKZF2, IKZF3, IKZF4, IL10RA, IL10RB, IL12RB1, IL12RB2, IL16, IL17RB, IL18R1, IL1R1, IL1R2, IL21R, IL27RA, IL2RA, IL2RB, IL2RG, IL32, IL4I1, IL4R, IL6R, IL7R, IMPDH1, INF2, INPP4B, INPP5D, IPCEF1, IQGAP1, IRF1, IRF5, IRF7, IRF9, ISCU, ISG15, ISG20, ITGAL, ITGAM, ITGB1BP1, ITGB2, ITGB7, ITK, ITM2A, ITPRIPL1, JADE2, JAK1, JAK3, JAZF1, JOSD2, JPT1, JTB, JUND, KAT2B, KCNAB2, KCNN4, KIAA0040, KIF21B, KLF13, KLF6, KLHL2, KLRB1, KRTCAP2, LAG3, LAIR1, LAIR2, LAPTM5, LASP1, LAT, LAYN, LBH, LCK, LCP1, LCP2, LDHA, LDLRAD4, LEPROTL1, LFNG, LGALS1, LGALS3, LGALS9, LIMD2, LIME1, LNPEP, LPAR5, LPCAT4, LPXN, LRP8, LRRFIP1, LSP1, LST1, LTA, LTB, LY6E, LYSMD2, MAF, MALT1, MAN1A2, MAN2B1, MAP2K1, MAP4K1, MAPK13, MAPKAPK3, MBNL1, MBOAT7, MCL1, MCUB, MDFIC, MFNG, MGAT1, MICAL1, MICAL2, MIIP, MKNK1, MKNK2, MLKL, MOB1A, MOB3A, MR1, MRPL33, MRPS6, MSN, MT1F, MTLN, MVP, MX1, MYH9, MYL12A, MYL12B, MYL6, MYO1F, MYO1G, MYO5A, MYO9B, MZB1, MZT2A, NAAA, NABP1, NAMPT, NBEAL2, NCF1, NCF4, NCKAP1L, NCOR2, NCR3, NDFIP1, NDFIP2, NECAP2, NEDD9, NEK7, NFATC2, NFKBIA, NFKBIZ, NHERF1, NIBAN1, NICOL1, NINJ2, NKG7, NLRC3, NMI, NOP10, NUDT5, OAS2, OAS3, OASL, OAZ1, OPTN, ORAI1, ORMDL2, ORMDL3, OSM, OST4, OSTF1, OXNAD1, P2RX4, P2RY10, PA2G4, PAK2, PARP10, PARP12, PARP14, PARP15, PARP9, PARVB, PARVG, PBX4, PBXIP1, PCBP1, PCED1B, PCK2, PDCD1, PDE4B, PDLIM2, PFKP, PFN1, PGAM1, PGK1, PHACTR2, PHF11, PHF19, PHLDA2, PHTF2, PIK3CD, PIK3IP1, PIM1, PIM2, PIP4K2A, PKM, PLAAT4, PLAU, PLCB2, PLCL2, PLEK, PLEKHF1, PLEKHO2, PLK3, PLP2, PLSCR3, PMVK, PNP, PNPLA6, PNRC1, POLD4, POU2F2, PPM1G, PPM1M, PPP1CA, PPP1R11, PPP1R16B, PPP1R18, PPP2R5A, PPP6R1, PRDM1, PREX1, PRF1, PRKCH, PRKCQ, PRNP, PRR13, PSD4, PSMA5, PSMA6, PSMB10, PSMB3, PSMB8, PSMB9, PSME1, PSME2, PSTPIP1, PTBP3, PTK2B, PTP4A2, PTP4A3, PTPN18, PTPN22, PTPN6, PTPN7, PTPN9, PTPRC, PTPRCAP, PTPRE, PTPRJ, PTPRN2, PVALB, PYCARD, PYHIN1, RAB10, RAB11FIP1, RAB27A, RAB33A, RAB5IF, RAB8B, RAC2, RALGDS, RAP1A, RAP1B, RASAL3, RASGRP1, RASSF5, RBM38, RCAN3, RCSD1, REEP5, RESF1, RFTN1, RGCC, RGL4, RGS1, RGS10, RGS14, RGS19, RHOF, RHOG, RHOH, RILP, RILPL2, RINL, RNASEK, RNASET2, RNF125, RNF166, RNF167, RNF213, RNPEPL1, RORA, RPL28, RPL36AL, RPS27, RPS27L, RPS4Y1, RPS6KA1, RTKN2, RUNX3, S100A10, S100A4, S100A6, S1PR4, SAMD9, SAMD9L, SAMHD1, SAMSN1, SARAF, SASH3, SCAMP2, SDF2L1, SDF4, SEC11C, SELENOT, SELL, SELPLG, SEMA4D, SEPTIN1, SEPTIN6, SERPINB1, SERPINB9, SFXN1, SGPP1, SGSH, SH2D1A, SH2D2A, SH2D3C, SH3BGRL, SH3BGRL3, SH3BP1, SH3BP2, SH3KBP1, SHFL, SIGIRR, SIPA1, SIRPG, SIRT7, SIT1, SKAP1, SKAP2, SLA, SLA2, SLAMF1, SLC16A3, SLC1A5, SLC2A3, SLC35C1, SLC39A4, SLC3A2, SLC66A3, SLC6A6, SLC7A5, SLC7A6, SLC9A9, SLFN5, SMAD7, SMAP2, SMPD3, SNX10, SNX20, SNX5, SOCS1, SOCS2, SOCS3, SP100, SP110, SP140, SP140L, SPATA13, SPCS1, SPN, SPOCK2, SQOR, SRGN, SRPRA, SS18L2, SSR4, ST3GAL5, ST8SIA4, STAM, STAT4, STIM1, STIMATE, STING1, STK10, STK17A, STK17B, STK4, STN1, STX11, STXBP2, SUB1, SUMO3, SUN2, SUSD3, SYNE3, SYNGR2, SYTL3, TAB2, TACC1, TAGAP, TAGLN2, TANK, TAOK3, TAP1, TAP2, TAPBP, TAPBPL, TBC1D10C, TBC1D4, TBCB, TBX21, TCIRG1, TENT5C, TERF2IP, TEX264, TGFB1, TGFBR1, TGOLN2, THEM4, TIGIT, TIMP1, TIPE2, TLN1, TMBIM1, TMBIM6, TMC6, TMC8, TMEM102, TMEM154, TMEM238, TMEM273, TMEM50A, TMEM59, TMIGD2, TMOD3, TMSB10, TMSB4X, TMX1, TNF, TNFAIP3, TNFAIP8, TNFRSF14, TNFRSF18, TNFRSF1B, TNFRSF25, TNFRSF4, TNFRSF9, TNFSF10, TNFSF12, TNFSF14, TNIP1, TNIP2, TOX2, TPI1, TPM3, TPMT, TPP1, TPST2, TPT1, TRADD, TRAF1, TRAF3IP3, TRAF5, TRANK1, TRAPPC1, TRIM21, TRIM22, TRPV2, TSPAN5, TTC39C, TTC7A, TUBA1C, TUBA4A, TWF2, TXNIP, TYMP, UBALD2, UBASH3A, UBC, UBE2D2, UBE2D3, UBE2L3, UBE2L6, UBE2N, UBE2V1, UCP2, UGP2, UNC13D, UPP1, USP15, UTS2, UXS1, VAMP4, VAMP5, VAMP8, VASP, VAV1, VCF1, VDR, VMA21, VSIR, WAS, WDR1, WIPF1, XAF1, YPEL3, YWHAB, YWHAZ, ZAP70, ZBTB38, ZBTB7B, ZC3H12A, ZC3HAV1, ZDHHC18, ZFP36, ZFP36L1, ZFYVE28, ZNF101, ZNF267, ZNRF1
